Paper: PMC11434807
Gene lists read by software from the paper's tables and supplementary files (Rummagene). Names were converted to human gene symbols, whatever the organism studied; row order is not kept.

Column: pathogens-13-00747.nxml-Table_1-Primer
Genes (6): CD84 CSF3 CXCL1 IL17A IL6 JAML
